Source: Rummagene, which extracts columns of genes from supplementary tables. Genes are given as human symbols even where the study used another organism, and not in the table's order.

Genes (10): LEF1 ZNF629 SATB1 RXRA BHLHE40 FOXP3 IKZF4 NR3C1 GATA3 BACH2
Column: 12915_2018_518_MOESM5_ESM.xlsx-edge_table-Binder; 12915_2018_518_MOESM5_ESM.xlsx-edge_table-Binder_ensg
Caption: correlate with the profile of the clusters containing known FOXP3 activators (e.g., BACH2, FOXO1, STAT**5**)  Table S4. Network nodes and edges. (XLSX 109 kb)

Genes (46): DAAM1 CTNND1 BTG1 RHOF SMAP1 S100A11 LGALS3 BACH2 AKAP13 YPEL2 KCNA3 GALNT10 ITGAE FBXW11 LDLRAD4 NLRC3 GLIPR1 TSPAN14 ZBED4 ACSL1 NKD1 RAB33A SASH3 PLEKHA2 CCR5 ADAM19 CTSW MICAL2 FLOT1 TMEM71 SKIL CSNK1G3 MYL12B FRS2 PITPNC1 APBB1IP CMTM6 VIM SLC12A6 KIF1B MBP SLC35D2 CD2 CHST3 ERVH48-1 ELF4
Column: 12915_2018_518_MOESM5_ESM.xlsx-edge_table-Target
Caption: correlate with the profile of the clusters containing known FOXP3 activators (e.g., BACH2, FOXO1, STAT**5**)  Table S4. Network nodes and edges. (XLSX 109 kb)

Genes (47): YPEL2 TMEM71 GALNT10 BACH2 KCNA3 TSPAN14 DAAM1 CTSW NLRC3 NKD1 GLIPR1 SLC12A6 ACSL1 LGALS3 CHST3 CSNK1G3 CTNND1 RAB33A CCR5 LDLRAD4 GPAT3 ERVH48-1 CD2 ELF4 SMAP1 PLEKHA2 MBP PITPNC1 RHOF SASH3 AKAP13 BTG1 ITGAE FRS2 SKIL SLC35D2 VIM MYL12B MICAL2 KIF1B ZBED4 S100A11 APBB1IP CMTM6 ADAM19 FLOT1 FBXW11
Column: 12915_2018_518_MOESM5_ESM.xlsx-edge_table-Target_ensg
Caption: correlate with the profile of the clusters containing known FOXP3 activators (e.g., BACH2, FOXO1, STAT**5**)  Table S4. Network nodes and edges. (XLSX 109 kb)

Paper: PMC5937035 (part 3 of 3)
